Paper: PMC11141938
Source: Rummagene, which extracts columns of genes from supplementary tables. Genes are given as human symbols even where the study used another organism, and not in the table's order.

Column: jciinsight-9-173651-s029.xls-Supplemental_table_S1-Unnamed_7
Genes (344): HLA-DMA PTPRCAP ATP6V1G3 LUM LYN DUSP6 STC1 MRPS6 ID1 ALDOB CLCNKB GPX1 ITGAL KNG1 BASP1 FOXK1 DNASE1L3 CRIP1 SCNN1B SLC22A7 GATA3 PCLO IL1RN MAL SPOCK2 RASSF4 CLIC5 ALDH6A1 DSG2 EPAS1 FFAR2 NHERF2 ACSM2B COL1A2 CYB5A ASS1 ZBTB20 CALD1 NAP1L1 CMTM2 CRIP2 APOD NIBAN1 VCAN CRHBP EGF CLDN8 TIMP3 CXCR4 KLRB1 IL33R HMGCS2 RAMP3 CHRDL1 PAX8 APOE CCDC198 SYNE2 PLAT MAGI1 CA12 ADGRF5 LTB SLC4A9 RAMP2 IL32 MGP DCXR SLC25A37 BGN TYROBP IGFBP2 TM4SF1 CD2 C1QA PLA2R1 LDB2 AEBP1 NFKBIZ S100A12 FCGR2B BCAM INMT NES ADH1B SPARC MS4A6A KRT7 APOC1 TPM1 FGR NKG7 ITM2A ATP6V1B1 NR4A2 ACSM2A MNDA ITGAV HSD11B2 ZNF585B FABP1 SYNE1 RGS5 RIPOR2 HLA-DRA CRIM1 HLA-DPA1 SLC5A12 CD36 LITAF HCK CD3G SLC12A1 CXCR2 C1R PEBP1 HTRA1 ARL4C CLU SLC26A7 PDZK1IP1 A2M PTPRE MTSS1 C1QB TGFBR2 NR4A1 RNASE6 CCL3 WARS1 GSTA1 NPHS1 RUFY3 EMCN PCOLCE2 ATP6AP2 RIDA CDKN1C CD14 SLCO2A1 PRF1 L2HGDH SCNN1G MT1G RHCG COL27A1 PODXL IL1R2 NPNT TACSTD2 TMSB4X KCNJ1 PTGDS CCN1 MIOX SOST FPR1 IFIT3 ADGRE5 IL7R S100A8 CCL4 IFITM1 CALB1 MMP7 SUCLG1 FCER1G HLA-DMB CREM TNFAIP2 CAVIN1 IFITM2 CMBL CD24 IGFBP5 CD44 MUC1 PTGS2 TNFAIP3 ITGB8 CD69 GATM ATP6V0A4 SFRP1 MAFB ATP1B1 CCL5 HLA-DRB5 AQP3 GZMK PTPRB ANKRD26 CALHM6 SMCHD1 HERPUD1 RALBP1 MLXIPL ARHGAP18 CCL2 GNLY TIMP1 G0S2 SCIN LGALS3 BDH2 LRP2 DCN TPM2 DEFB1 IFITM3 PROK2 GZMH CUBN CST3 TCF7L2 SLC5A3 ENG FXYD4 CSTA SAT1 UMOD ECHS1 SLC9A4 TAGLN MAB21L3 IFI30 MT1H SHISA9 MUC20 LPP CCN2 WFDC2 FGF1 FUT6 PTGER3 PTPRO VIM FCGR3B LST1 RNASE1 OPHN1 AQP6 HCST KRT19 DDC HLA-DPB1 FOXI1 TMEM154 HPD SPOCK1 TPPP3 SLPI LYZ HSPA1A C7 MS4A7 TYMP NAMPT GPX3 CSF3R NPHS2 FCN1 IL2RG FOSB IFI27 MYL9 CLDN16 TNF AIF1 FCER1A KDR PLPP3 CXCR1 LILRB2 ID3 RGS1 ATP1A1 PKHD1 AQP2 CXCL8 HLA-DQA1 CD3D CD9 AK4 CDH16 C1QC LIMS2 HLA-DRB1 RGS2 PLAC9 GNG11 PBLD SELL IGFBP7 CAV1 VSIG4 SLC11A1 CD74 CSF1R FLT1 SLIT2 S100A9 TNFRSF1B TPSB2 S100A2 SPP1 PCK1 PRL ATP6V0D2 SPINK1 GZMB PLAU CD52 CRYAA ABCC9 NHERF4 UGT2B7 CD163 BBOX1 POU2F2 CLDN10 FRZB GSTA2 PPFIBP1 ITGB2 TMEM52B GZMA LILRB1 TFAP2B HLA-DQB1 CST7 COBLL1 CTSS CKB CYBB GSTM3 CCDC80 EPCAM SLC4A1 FCGR3A TMEM213 ISG15 IL1B NFKBIA
